Paper: PMC10244504
Source: Rummagene, which extracts columns of genes from supplementary tables. Genes are given as human symbols even where the study used another organism, and not in the table's order.

Column: fimmu-14-1178188.nxml--Target; fimmu-14-1178188.pdf-7-Target
Caption: in docking and corroborates that chlorogenic acid may act through the above targets ( **Table 1**)  Molecular docking binding of chlorogenic acid to different targetsAkt1RELAMAPK14MAPK1TNFαMMP9PTGS2
Genes (5): PTGS2, MMP9, MAPK1, MAPK14, RELA
